Paper: PMC10518014
Gene lists read by software from the paper's tables and supplementary files (Rummagene). Names were converted to human gene symbols, whatever the organism studied; row order is not kept.

Column: 41420_2023_1640_MOESM2_ESM.docx-0-Gene
Caption: using the TransScript First-Strand cDNA Synthesis SuperMix (TransGen), according to the instructions. Supplementary Table **1**  Supplementary table
Genes (11): NDUFB1, NDUFS7, PROM1, COX8A, ATP6V0A4, COX4I1, UQCRC1, UQCRQ, GAPDH, SLC25A1, IDH2
